Paper: PMC8423799
Source: Rummagene, which extracts columns of genes from supplementary tables. Genes are given as human symbols even where the study used another organism, and not in the table's order.

Column: 41598_2021_Article_97133.nxml--Gene
Caption: plating increases proliferative capacity. (A) YAP and β-catenin in dense and sparse hiCMs using **2**  Cardiomyocyte maturity genesKLF15PPARARB1RXRAPPARGC1ANUPR1PPARDSTAT5BTP53SMARCA4PPARGC1BSIRT1BRCA1ISL1EZH2KLF2TCF7L2IRF3EPAS1STAT6HMGA1CREBBPRORATBX5HIF1AESRRAGATA4MEF2CMYOCDSREBF1NR2C2EP300FOXO3CEBPBAHRTFAMTCF3NR4A3NFATC2TOB1CTCFHDAC1E2F6GMNNUSF1STAT5AATF3
Genes (47): AHR, ATF3, BRCA1, CEBPB, CREBBP, CTCF, E2F6, EP300, EPAS1, ESRRA, EZH2, FOXO3, GATA4, GMNN, HDAC1, HIF1A, HMGA1, IRF3, ISL1, KLF15, KLF2, MEF2C, MYOCD, NFATC2, NR2C2, NR4A3, NUPR1, PPARA, PPARD, PPARGC1A, PPARGC1B, RB1, RORA, RXRA, SIRT1, SMARCA4, SREBF1, STAT5A, STAT5B, STAT6, TBX5, TCF3, TCF7L2, TFAM, TOB1, TP53, USF1
